Paper: PMC5617807
Gene lists read by software from the paper's tables and supplementary files (Rummagene). Names were converted to human gene symbols, whatever the organism studied; row order is not kept.

Column: v1.xml-Table_2-Gene_name
Genes (11): IL1B, IL1A, CCL2, PTGS2, NFKB2, IL6, CSF3, RIPK2, NFKBIA, CXCL8, CSF2
